Paper: PMC9122716
Source: Rummagene, which extracts columns of genes from supplementary tables. Genes are given as human symbols even where the study used another organism, and not in the table's order.

Column: JO2022-2956888.nxml--Upregulated_genes
Caption: 1(a)), and top 20 upregulated genes and top 20 downregulated genes are shown in **Table 1**  Top 20 upregulated genes and top 20 downregulated genesGene nameSYNPRSPP1MSCGSTA3PDE3AHPGDENPP2IL12RB2BEX1ROPN1BBCHEGPR27LNP1MTUS1RNF43CLEC11ALIMS2MLIPCOL11A1KCNK2
Genes (20): AHNAK2, CHAC1, COL9A3, ECM1, FERMT3, GRID1, HTR2B, IFI27, ISM1, LAG3, MYEOV, PLN, PSMB9, RARRES2, SLC38A5, TNFRSF19, TRPV2, VGF, VTN, WARS1

Column: JO2022-2956888.nxml--Unnamed_4
Genes (20): BCHE, BEX1, CLEC11A, COL11A1, ENPP2, GPR27, GSTA3, HPGD, IL12RB2, KCNK2, LIMS2, LNP1, MLIP, MSC, MTUS1, PDE3A, RNF43, ROPN1B, SPP1, SYNPR
